Source: Rummagene, which extracts columns of genes from supplementary tables. Genes are given as human symbols even where the study used another organism, and not in the table's order.

Genes (27): ABCC3, C1R, CAPG, CD3D, CLEC7A, CSF1R, CTHRC1, DAB2, DEF6, FN1, FTL, IL18, IL4I1, MSR1, NAMPT, PLIN2, POLD4, RARRES2, RDH10, RRAS, S100A4, SERPINB1, SLC7A7, SOD2, SPP1, SULF1, TNFRSF14
Column: med-2023-0716-sm.pdf-0-ARHGDIB
Caption: Supplementary material

Genes (27): ANXA1, BCL2A1, CCR5, CD37, CD52, CFH, CTSB, CXCL14, ESM1, FCGBP, FUCA1, GLRX, HCLS1, HLA-DRA, HTRA3, IBSP, IGFBP4, LCP1, LILRB2, MGP, PLEK, POSTN, PTPN6, SERPINA1, SLC11A1, TCIRG1, UBD
Column: med-2023-0716-sm.pdf-0-CASP1
Caption: Supplementary material

Genes (27): ANGPTL4, CCL2, CCR1, CREG1, DUSP23, FAP, GPNMB, HCK, HMOX1, HSPA6, IFITM3, IL32, LAMB1, MAP3K8, MYBPH, MYO1F, NUPR1, PCOLCE, PDLIM1, PLAU, RNASE6, SAA1, SAT1, SERPING1, SPON2, TLR2, UPP1
Column: med-2023-0716-sm.pdf-0-S100A11
Caption: Supplementary material

Genes (27): AIF1, ALOX5, BIRC3, CCL3, CD33, CD68, CD86, CP, CYBA, FBP1, FPR1, GMFG, HLA-DQA1, HLA-DRB5, HLA-F, IFITM2, LGMN, MS4A7, MVP, NCF4, S100A9, SCIN, SERPINF1, SLAMF8, TAGLN, TNFAIP2, VAMP5
Column: med-2023-0716-sm.pdf-0-CASP4
Caption: Supplementary material

Genes (27): ANXA2, ARHGAP4, ARPC1B, BATF, C1QA, C1QB, CAV1, CEBPD, CFD, FAM20A, FERMT3, GJB2, GPR183, HAMP, HEXB, IL13RA2, KCNE4, LOX, LTBR, LYZ, MAN1C1, MS4A4A, PLTP, RGS1, SAMSN1, STEAP3, TYMP
Column: med-2023-0716-sm.pdf-0-CARD16
Caption: Supplementary material

Genes (26): ASPN, C1RL, CA12, CD44, CD74, CFAP144, CLIC1, CTSH, CXCL10, CXCL2, FABP5, HLA-DPB1, HLA-DQB1, HLA-DRB1, IFI30, ISG20, LOXL1, LY86, MS4A6A, NCF1, OLIG1, PLP2, RNASE2, RUNX1, S100A10, TRPV2
Column: med-2023-0716-sm.pdf-0-GPR65
Caption: Supplementary material

Genes (27): ALOX5AP, BCL3, CD163, CHI3L1, CLEC5A, COL1A2, CSTA, CYBB, DCN, FCGR2A, GBP5, GLIPR1, HLA-DMA, HLA-DOA, IFITM1, IGFBP3, LCP2, LILRB4, PTN, PTPRC, SAA2, SLC47A2, SLPI, TGFBI, TIMP1, TNFSF10, WAS
Column: med-2023-0716-sm.pdf-0-NPC2
Caption: Supplementary material

Genes (27): BST2, C3, CCL5, CD14, CFI, CTSC, FCGR3A, FMOD, FXYD5, GADD45B, GPX8, HAVCR2, HLA-DMB, LAIR1, LAPTM5, LST1, NNMT, PDLIM4, PLA2G2A, PLBD1, PTX3, RCN3, S100A8, SLC15A3, SPOCD1, SYNGR2, VASN
Column: med-2023-0716-sm.pdf-0-MNDA
Caption: Supplementary material

Genes (27): ACTA2, BHLHE40, C1QC, C1S, COL18A1, COL1A1, COL3A1, COL6A2, EMILIN1, FBLN5, GBP2, GZMA, HLA-DPA1, ITGB2, LILRB1, MMP9, MYL9, PDPN, PRSS23, RELB, SPI1, SRGN, TIPE2, TMEM176A, TMEM176B, TYROBP, VSIG4
Column: med-2023-0716-sm.pdf-0-LY96
Caption: Supplementary material

Genes (26): ACTG2, CD48, CD53, CD93, CEBPB, CHI3L2, CSPG5, CTSD, CTSS, EFEMP1, FAM20C, FTH1, GDF15, GPSM3, HLA-B, MGST1, MILR1, PYCARD, RNASET2, SECTM1, SERPINA3, SLN, SRPX2, TDO2, TNFSF13B, TUBA1C
Column: med-2023-0716-sm.pdf-0-VAMP8
Caption: Supplementary material

Genes (26): APOL1, C1orf162, C3AR1, CD248, CD69, CH25H, CLEC2B, COPZ2, CPVL, CXCR4, CYTIP, DENND2D, G0S2, HCST, IER3, LGALS3, LTF, LUM, MOXD1, MT1G, MT2A, PLAUR, RAC2, SOD3, VAV1, ZFP36
Column: med-2023-0716-sm.pdf-0-FCER1G
Caption: Supplementary material

Genes (27): AHNAK2, ATRX, COL6A3, DNAH2, DNAH5, EGFR, FLG, HMCN1, IDH1, LRP1, LRP2, MUC16, MUC17, NF1, OBSCN, PCLO, PIK3C2B, PIK3CA, PIK3R1, PKHD1, PTEN, RYR2, SPTA1, SYNE1, TP53, TTN, USH2A
Column: med-2023-0716-sm.pdf-1-Gene
Caption: Supplementary material

Paper: PMC10238813
